Paper: PMC11004056
Source: Rummagene, which extracts columns of genes from supplementary tables. Genes are given as human symbols even where the study used another organism, and not in the table's order.

Column: v319.xml-Table_1-MMP_number
Genes (20): MMP24, MMP14, MMP1, MMP10, MMP19, MMP26, MMP16, MMP11, MMP15, MMP17, MMP9, MMP13, MMP28, MMP20, MMP3, MMP7, MMP8, MMP12, MMP2, MMP25

Column: v319.xml-Table_2-MMP_number
Genes (16): MMP3, MMP19, MMP9, MMP8, MMP1, MMP20, MMP13, MMP10, MMP28, MMP11, MMP14, MMP2, MMP12, MMP7, MMP17, MMP26
